Source: Rummagene, which extracts columns of genes from supplementary tables. Genes are given as human symbols even where the study used another organism, and not in the table's order.

Genes (9): APC CHD1 ESR1 FMR1 ID4 PAH RASSF1 SNRPN TWIST1
Column: gkm984.nxml--Unnamed_0
Caption: sequences of oligonucleotide probes (Sigma-Genosys) used for ligation-based DNA methylation analysis are shown in **Table 1**  Oligonucleotide probes for ligation-based detection of CpG methylationSNRPN USNRPN MFMR1 UFMR1MID4APCRASSF1ACHD1ESR1PAHHIN1TWIST1

Paper: PMC2175362
